Paper: PMC4534696
Source: Rummagene, which extracts columns of genes from supplementary tables. Genes are given as human symbols even where the study used another organism, and not in the table's order.

Column: mmc8.xlsx-Pair_wise_comparison_markers-Symbol
Caption: of expression of the selected markers differed significantly between the Ward's expression groups (see **Table S1**)  Differential gene expression testing between Ward's group 1, 2 and 3 for selected markers
Genes (15): E2F3, RHO, E2F2, ROM1, OPN1SW, E2F1, PDE6C, CCNE1, ARR3, CNGA1, CNGB1, PCNA, PDE6H, GNAT2, PDE6G
